Paper: PMC12181035
Source: Rummagene, which extracts columns of genes from supplementary tables. Genes are given as human symbols even where the study used another organism, and not in the table's order.

Column: mmc8.xlsx-kinase-substrates-Unnamed_7
Genes (144): ABL1, ABL2, AKT1, AKT2, AKT3, ATM, BRAF, BRSK1, BRSK2, CAMKV, CASK, CDK10, CDK11A, CDK12, CDK14, CDK15, CDK16, CDK17, CDK2, CDK20, CDK4, CDK5, CDK6, CDK7, CDK8, CDK9, CDKL1, CDKL2, CDKL3, CDKL4, CDKL5, CILK1, CLK2, CLK3, CLK4, CSNK1A1, CSNK1G2, DAPK1, DAPK2, DAPK3, DCLK1, DCLK2, DYRK1A, GCK, GSK3A, GSK3B, HIPK1, HUNK, ILK, MAK, MAP2K1, MAP2K2, MAP2K3, MAP2K4, MAP2K5, MAP2K6, MAP2K7, MAP3K10, MAP3K11, MAP3K13, MAP3K20, MAP3K21, MAP4K1, MAP4K4, MAP4K5, MAPK1, MAPK10, MAPK15, MAPK3, MAPK7, MAPK8, MAPK9, MAPKAPK2, MAPKAPK3, MAPKAPK5, MARK1, MARK2, MARK3, MARK4, MELK, MINK1, MKNK1, MKNK2, MOK, MST1, MYO3A, NIM1K, NLK, NRK, OSR1, PAK1, PAK2, PAK3, PAK4, PAK5, PAK6, PASK, PDK1, PIM1, PIM3, PKD1, PKD2, PLK1, PLK2, PLK3, PLK4, PLK5, PRKAA1, PRKAA2, PRKX, PSKH1, PTK2, PTK2B, RAF1, RPS6KA2, RPS6KB2, SIK2, SIK3, SLK, SMG1, SNRK, SPEG, SRPK1, SRPK2, SRPK3, STK10, STK17B, STK24, STK3, STK33, STK40, TAOK2, TNIK, TRRAP, TSSK1B, TSSK2, TSSK3, TSSK4, TSSK6, TTBK1, TTBK2, VRK1, VRK2, VRK3
